Paper: PMC7032081
Gene lists read by software from the paper's tables and supplementary files (Rummagene). Names were converted to human gene symbols, whatever the organism studied; row order is not kept.

Column: main.nxml--Formulation; main.nxml--Unnamed_0
Caption: [28]. Results of the f1 and f2 of the investigated formulations were showed in **Table 7**  Results of f1 and f2 in investigated formulationsF1F2F3F4F5F6F7F8
Genes (6): ATP5PF F2 F3 F5 F7 F8
